Gene lists read by software from the paper's tables and supplementary files (Rummagene). Names were converted to human gene symbols, whatever the organism studied; row order is not kept.

Genes (7): YARS2, NDUFS6, ENO1, RBX1, UQCC2, PARP1, HNRNPC
Column: 41467_2023_36290_MOESM9_ESM.xlsx-Figure_5b-Figure_5b

Genes (373): SNAPIN, ADPRS, SPG7, TRUB2, SELENON, ALYREF, LAMP1, OXCT1, PPDPF, SLC25A24, TCF25, H2AC21, FAM50A, H4C5, GTPBP10, TPRN, POFUT1, MRPL54, SURF1, ZEB1, DDX52, PDSS1, NHP2, RICTOR, TSR1, UBXN8, ICMT, RPS17, NOL9, CIRBP, AIMP1, CD99L2, ALG8, RABGGTB, CCT3, H2BC21, NAA20, WDR83OS, BLTP2, MT-ND4L, SEC24B, GANAB, TTC38, MRPS2, ZYG11A, NUP155, DYNC1H1, RAC3, MT-ND5, EPCAM, RGS10, TMEM256, MT-CO1, NDUFV2, COX5A, CDCA7, YARS2, PIGT, B3GALT6, MT-CO3, NVL, ATP6V1A, H2BC5, WDR43, CBLL1, RANBP6, IFT56, SH3BGRL, ATP5PB, H2AC16, FXYD5, DDX31, MIA3, NDUFS8, FAU, IFI30, P3H3, ZSWIM6, TFAP4, VPS13C, KMT2B, BIRC6, JAM3, MAK16, NFU1, CHCHD1, NDUFAF3, H3C4, GPX4, TXNDC15, BOD1L1, ADI1, MZT1, TUBB4B, ATP5F1B, KRT10, TFDP1, SDR39U1, H3C1, MT-ND3, ST7L, EIF3J, POLR1F, CTSC, NUP42, VIRMA, NCAPD3, SUCLG1, ACOT9, GPX1, KRTCAP2, SIVA1, CARS1, MCPH1, AFG2B, GCN1, HADH, PERP, CENPM, PTCD3, XBP1, MRPL9, DLST, NDUFB5, RPS13, GLG1, CIRSR, KIF2A, SERPINE2, DDX28, EXOC4, NAA25, MT-CYB, SEC61G, COX8A, POLR2D, ACP1, LONP1, ARPC3, GMPS, TPI1, H4C2, MCAM, C1orf35, GRPEL1, EHD1, DNAJA2, PFKP, CCNL2, MEAF6, RPGRIP1L, U2SURP, KMT2A, CHID1, MED28, RRM2, COG5, HACD2, RPP30, NIPSNAP1, TRIAP1, SRPRA, CCNH, SUMF2, FBXO21, PINK1, GPI, NOC3L, NDUFS6, MRPS35, NME4, QSER1, PSME1, HEXA, PDLIM1, CAMK2G, EIF4E, TMED10, ATPAF1, ZNHIT3, H2AC4, C1orf174, RPL23A, PCCB, H4C4, VARS2, TAF1D, HSD17B4, NDUFA9, STX8, NFX1, EIF3F, RNF149, TRIT1, NENF, SRP68, DDX5, TXNDC5, CNIH1, UMPS, RBX1, MT-CO2, MARS2, SRPRB, KHDC4, POLR2L, BCAT2, H3C10, NPEPPS, CWF19L2, ZNF593, PSMG2, PDAP1, TIGD5, KHDRBS1, RPAP2, ABRAXAS2, ERCC2, GTPBP4, R3HCC1, NDUFV3, AIG1, DYNC2H1, DMAC2, COMMD4, PODXL2, PPP6C, GSTP1, REEP2, LPCAT2, VPS35L, MRPS14, EIF2D, COIL, MRPS27, GLYR1, GM2A, LSM2, ZXDC, H2AC25, SLIRP, RSF1, SLU7, HADHA, DUT, SRP72, ZPR1, MTERF4, PSAT1, MT-ND1, GADD45GIP1, LYPLAL1, CEP97, H3C2, NFIC, MLXIP, CETN2, SRSF6, ACOT7, OBI1, USP14, PNPO, RRN3, MGST1, CELF2, PGD, NUP205, MT-ATP8, H2BC18, NDUFAB1, CTH, SUCLA2, SUGP1, ATP13A1, MT-ND4, HEATR6, MESD, VAMP3, SUPV3L1, UQCC2, TMEM87A, ATP6V0B, XPNPEP3, HOXC9, LSM5, MGST3, NLE1, PNRC1, MTO1, LSM4, GUK1, MT-ATP6, SDHA, COQ9, SPG11, MORC3, TAF1, ATP5F1C, CDC40, CSRP2, PYM1, MT-ND2, PPT1, CCNL1, UQCRB, C8orf33, STMN3, TM9SF4, SLTM, H2AC8, ABCD3, AK6, HMGN2, ATIC, TMED4, GTPBP3, H2AC13, ID3, ABCC1, SYPL1, MINPP1, PIGK, SHKBP1, UBXN7, MTCH2, TIMM8B, GPATCH1, DOLPP1, ATP5ME, RPS23, NUP54, WDR4, ACOT2, IAH1, SAR1B, ABCB7, RBM22, RPS19BP1, CERCAM, SEC61B, ANKLE2, RPS24, URB1, MRPL20, ATXN2, H2AC12, H2AC17, ALDH2, MTHFD2, LDHA, RHPN2, MIF, GPS1, H2AX, SIN3B, RNASEK, ACO2, TPP2, P4HB, DNTTIP2, VCL, PPIB, PCYOX1L, TRMU, C1QBP, RPA3, MRPS10, ARNT, CCDC34, PLOD1, PPA2, FLNB, PLBD2
Column: 41467_2023_36290_MOESM9_ESM.xlsx-Figure_S2c-Unnamed_1; 41467_2023_36290_MOESM5_ESM.xlsx-RocA03-ERGs-gene_name
Caption: the RPFs were downregulated for a large group of genes (Fig. 1d, Supplementary Data **2**)  Supplementary Data 2

Genes (1132): SERF2, CLEC11A, SLC7A6OS, PRXL2A, KLC4, COX7A2, TRIAP1, TRAPPC4, H2AC15, RAMP1, XAB2, RBM15, IDI1, ISL2, GK, FBXO17, LITAF, LSM4, DMAC2L, APH1B, DPF1, LMNB2, XRCC1, TRUB1, BLTP2, MORC3, POFUT1, SMIM12, MRPS26, FANCA, IFFO1, MRPL50, MEA1, NDUFA9, AKT1S1, PSMC3IP, TCFL5, HOXD11, RBM15B, DHX40, H3C1, PPA2, VCF1, HOXA13, PARP6, BIRC5, WDR73, SUPV3L1, CEP72, MYH14, GM2A, PET100, C17orf58, RPS24, BET1L, MRPL44, IKBKG, GPKOW, UBL4A, RPL13, HAUS7, PDAP1, UMPS, PLPP5, SPATA24, VARS2, LUC7L, VMA12, CHID1, CCNL1, CPSF7, ARLN, CSTB, STMN3, NPM3, MRPL34, PDSS1, NADK, GEMIN7, IGFLR1, SNAPIN, NDUFA2, RPS17, IRGQ, RPL19, SARS2, LENG1, HYPK, SH3GLB2, TTC14, DYNC1H1, PSMD8, RPL10, TXNRD2, MT-CO3, C21orf58, RAD23A, TM9SF4, RALGDS, CLK1, SDHAF1, SPIDR, ZNF337, H4C5, PTRHD1, AK3, ARFRP1, RPL22L1, HOXB6, MGST3, POLD1, EIF2A, DCUN1D2, DDX55, LETMD1, ACOT9, RNPEPL1, EIF3I, PFKP, NDUFA5, UBXN7, DDX41, ABCB8, ULK3, POLR2F, GPX1, SPG7, MGMT, MAN2B2, CENPV, MARS2, MED27, TRMT61B, IMP3, CCDC51, MINPP1, NUP205, VBP1, CELF2, KNSTRN, HTATIP2, PRR3, CDK16, EMP3, LARP6, MRPS18C, MMAB, NHP2, MTX1, COTL1, MAPK12, NKX2-5, PFDN2, PSMG4, RAN, OGFOD2, PPIL1, TNFRSF11A, MRPS18A, MALSU1, TAF15, HEATR6, CZIB, FIS1, VIRMA, APRT, KTI12, PPP1R15A, SLC25A25, KIAA0930, ESS2, RPL10A, MIEN1, RRM2, MDM4, NSL1, FBXL12, MRPL33, H2AC4, EEF1D, TUBB4B, MED25, PCED1A, ABT1, GTPBP10, RABAC1, C1orf35, KMT2B, PET117, UNG, EIF3F, DDIT4, SDR39U1, SELENOH, FASTK, RBM22, FAM174C, RRP7A, ABCF1, EIF2D, AP1S2, VMA21, ADPGK, SLIRP, PDCD7, PRKCQ, PYM1, HOXC9, CSRP2, GANAB, YAE1, MED9, LYSMD2, POLE4, MAP1S, THAP7, DDX28, MICU3, EVL, TRIT1, JAM3, PERP, MT-ND5, RPL3, VAMP3, MRPL36, BCAT2, RAVER1, TEDC1, ZNF546, SURF2, DSC3, SUV39H1, ECI1, SRSF4, TRIM65, PIGT, EHMT1, ERP29, SMPD4, CLASRP, C12orf43, MED29, RPS12, RNF181, RRP9, H3C2, C1QBP, PPIE, BAIAP2, NDUFV1, SGTA, LEMD2, CCDC137, BAG5, PGS1, QSOX2, MMS19, ZNHIT3, FNBP4, CBR3, PPP6C, MTCH2, PRXL2C, STXBP2, SNAPC3, THAP3, SLTM, MT-CO1, AP1S3, CARS1, RSRP1, SSR2, RANBP3, ARL16, LAMTOR4, H4C3, RSAD1, METTL2B, UBE2O, ELOA, PRMT6, NIPSNAP1, CALCB, TSR2, CROCC, LSM2, ALYREF, SUCLG1, PHKG2, CNNM1, IST1, KHDC4, AFG2B, MXD3, CFL1, JMJD8, TMEM141, TRMT112, GRIPAP1, HMGCL, MTRF1L, TEDC2, STX8, EXOC4, SNRNP27, IVD, DMKN, RPS23, MT-ND6, EIF4E, EIF5A, NCKIPSD, RBBP9, UBAC2, COG1, CCDC34, NDUFS7, KMT2A, OIP5, MRPL11, CPT1A, HDHD5, XBP1, CHURC1, ARL6IP6, GAS6, MLXIP, C1orf115, NUBPL, TUBA8, H2AC8, CHMP6, C19orf53, RPAP2, NFIC, ELOF1, MT-ATP8, YOD1, SRPRA, PPIC, SURF6, MYDGF, KLC1, EPHX2, ZNF783, TSLIG3C, ICMT, RICTOR, ARPC3, WARS2, KANSL2, IAH1, RNF185, ID3, LMF2, ATP5F1C, MRPL46, DDX46, CENPM, WDR62, NAA25, LSM3, ACP1, LPIN1, H4C16, HOXB5, ENOSF1, ALG3, COX8A, ARL6IP4, PPIB, C2orf68, GLG1, FAM89A, ZNF511, ZMAT2, C8orf33, CNNM3, CNIH1, DPH7, ZFYVE21, HMGXB3, P3H3, ANXA2, PABPC1L, MRPS2, UNKL, HJURP, USP14, MCPH1, MICU2, HDDC3, NICOL1, SWI5, MTERF4, GATC, MRPS34, NCS1, DDX27, ARHGEF26, RPGRIP1L, WHR1, CAMKK1, RBFA, NVL, MRPL14, BPHL, PIGU, MYL6B, CNN2, TAF10, CERCAM, ZSCAN18, RAD51D, EID1, HAGHL, URB1, SDHAF3, POLR1B, MYSM1, PEX1, R3HCC1, USF2, H2BC12, UQCRB, H2AC12, GEMIN4, MRFAP1L1, DMAC2, NOP56, CAMK4, EMC1, ANKLE2, TMED4, EXOSC7, CDCA7, PGD, NDUFC1, JAZF1, RSF1, HMGN2, SAT1, ZSWIM6, LTBP4, ELOB, DUS1L, AKR7A2, MRPL52, MAK16, PFDN1, SLC25A37, IFI30, MRPL28, GCN1, VCL, C19orf47, PAXX, NUDT15, SPC24, SRSF9, TMEM106C, CTSC, ATG4D, GOSR1, HOXB2, TAF1, AP1S1, PLIN3, CCM2, EARS2, TOMM22, SYP, H4C4, ACTR5, ATP6V1G1, RPS8, LAMTOR5, MTRR, POFUT2, DNPH1, BAX, FBXO31, NDUFB1, MRPL58, NFATC2IP, COX5B, TRNAU1AP, NINL, ZSCAN25, GPI, COMTD1, NDUFS8, NOL9, ANAPC2, PFDN4, CIRBP, NIT1, NDUFAB1, IFRD2, NEU3, DPH1, POLM, NDUFV3, LENG8, SCOC, CIRSR, BCCIP, SRP68, PEX6, CTH, PANK4, PSMB5, HOXA11, UQCC2, RANBP6, BOLA3, RPS13, DOLPP1, PLD6, PAGR1, ATP5ME, GLYR1, SAT2, SRI, TMEM256, SPEG, ENSA, INA, ALKBH4, TIGD5, RELA, ZC3H4, CCDC43, ATP5F1B, CHCHD10, BRD8, COX5A, RGS10, TCTN3, YDJC, ECH1, DBNDD1, FAM50A, SPRYD4, PUS3, ALG1, GRPEL1, GSTP1, TAF1D, ARHGEF4, NCBP3, ABCC1, RPL11, HOXA6, DNAJC9, WDR74, PPP1R14C, XPC, RIOX1, RETSAT, RPS21, WDR43, COIL, MT-CO2, PMPCA, NGRN, DUSP1, COX6A1, TUBA1B, CCT3, SYCP2L, NT5C, HOXA10, PEF1, CISD3, C19orf12, C1orf198, H2AC25, UBC, SRA1, TXNDC15, TPM4, ERAL1, MTHFD2L, SCAMP4, ARNT, MAST1, QSER1, MRPL9, DNAJA3, MRM2, ANAPC15, PPT1, FAAP100, CHLSN, TRMU, COX4I1, PMM1, ING5, RPS2, COMMD4, CDC40, AMPH, DEDD2, VPS35L, HES4, FAM219B, SRPRB, HS1BP3, RBP1, DBNDD2, CHCHD5, HMGB3, ALKBH7, ZFP36, H2AC16, BSDC1, CREB5, DPM2, GTPBP3, SGSM2, CACTIN, BCAS4, PLOD1, BAG4, LYRM2, WDR4, PARVA, NR2F6, E4F1, OGFR, MRPL54, FLNB, PUF60, H2AX, SLX9, TPD52L2, MT-ND4, EMC10, PTCD3, METTL2A, KHDRBS1, MT-ND3, RMI2, CCDC86, GLRX2, MT-ATP6, MED28, NAA38, DRC4, ALDH2, GRPEL2, H2AC11, H2AC6, TIMM22, MRPL32, USP45, SLC4A1AP, MRTO4, DDX54, CUX1, DDX31, CRYZL1, TARS2, AIG1, C22orf39, PNKD, MESD, ZYG11A, AARS2, SNX12, H3C10, MCRIP1, PITRM1, MANBA, TIMCC, ABCD3, GEMIN6, TMEM87A, DDX52, DELE1, SETD6, LRPAP1, MZT2A, EZH1, RDH13, EIF4A2, ADI1, NSMF, PCBD1, NDUFB11, CD99L2, EPOR, C15orf40, SEC61B, RBX1, MT-CYB, PEPD, DYNC2H1, TMEM128, INTS5, GPX3, MRPL20, PCYOX1L, NOB1, ZIC5, METTL26, DHX35, GADD45GIP1, UBXN8, VHL, ATP5PB, PLEKHA7, POLR1F, YARS2, ATXN7L1, PCCB, POLR2D, WDR6, PLA2G15, YRDC, EFNA4, MTO1, PDF, UQCC3, POLR1G, NOS1AP, MRPL38, PEX19, TYMS, RPS6KB1, TRUB2, NOC3L, TUSC1, CHD6, BLOC1S4, TMEM134, DDX19A, ZFPM1, NDUFB4, SPPL2B, CREBZF, CNFN, DALRD3, MRPS27, TOR1A, REEP2, RMP64, ESRP2, PCID2, NFX1, REXO1, RCN1, UHRF1, ABCB7, IBA57, MRPL57, MOCS2, NCAPD3, KRI1, TBCB, PSMB10, GUK1, PRPF40B, CD99, LYPLAL1, NDUFS6, ZNF341, HADH, CWF19L2, PSMC6, MIA3, SVIP, GPR107, EIF4A1, DHTKD1, POLR3GL, SUPT4H1, ERICH1, CENPA, ATXN2, H2BC5, SURF1, P4HB, RPL4, SUCLG2, EHD1, HDDC2, H2AC21, PPP1R12C, UNK, ULBP3, HSD17B4, LPCAT1, ABRAXAS2, PGAP2, SELENON, ZNF593, UQCC4, SMIM20, NME3, NPDC1, PLBD2, NME6, RPL22, WIZ, LSM5, POLD2, GPS1, RNF5, IFNGR2, TEPSIN, H2BC26, GPATCH1, PCK2, GOLGA2, H2BC21, COQ9, POLR2L, H4C8, VPS50, ATOX1, MZT2B, DCTN4, BUD13, H4C1, NDUFB7, PSME1, HLA-F, COPRS, CD2BP2, CENATAC, DDRGK1, TMEM120A, TIMM50, TXLNA, RPA3, TUSC2, CLTB, ACBD7, PKD2, ASS1, BAG1, MT-ND2, GGCT, MUC16, RPUSD4, NAXD, ZNF791, PNPO, GPX4, LONP1, GUCD1, POLRMT, STX10, U2SURP, CRELD1, IQCC, KRTCAP2, CDT1, DDX51, LDHA, SDHA, NENF, RPUSD3, NELFA, PPDPF, ADPRS, RGS16, RPP30, NDUFB5, METTL17, H2AC13, COG5, RNF40, ATP6V0E2, TM2D1, FAU, GTPBP1, RUSF1, GTPBP6, SP9, RAB34, FCF1, ZNF692, TMED10, MAIP1, PI4K2A, MT-ND1, SHKBP1, WDR55, TMEM67, NDUFB9, TMA7, PLEC, MRPL21, PPARGC1B, ATG4B, SNW1, SUGP1, DTYMK, SHARPIN, MCAM, TNFRSF12A, SNAP47, RSBN1, HOXA9, CSNK1G2, ATF3, SIAE, C19orf25, CCDC57, MTHFS, HNRNPDL, PSMG3, NOP9, CIAO3, OXLD1, NDUFAF3, ANKFY1, SLC35A4, MTLN, ARF5, S100A11, ZXDC, CAMTA2, PSMG2, PHLDA2, TRMT44, RNF214, RPS19BP1, ZNF589, NUP54, ZNF830, CTU2, CAMK2G, RASSF1, NELFE, CCNL2, TPI1, DNMT1, AK6, YJU2, ST7L, POLR3D, MTFMT, PABPN1, ANGEL1, HMGN1, C1orf174, H3C4, MPP3, RRP1, NME4, CHCHD1, TSR1, POP5, MAN1B1, PFDN5, RHPN2, GET3, PPRC1, EIF4B, MT-ND4L, NCKAP5L, NUDT16L1, ALDH7A1, ERCC2, RNASEK, TUFM, NAXE, TYW5, TIMM8B, SLC25A28, ZEB1, ARFGAP1, STARD9, DNTTIP2, DUSP3, CENPB, PSAT1, TRAF4, MTHFD2, XPNPEP3, ALG14, PRKRIP1, MRGBP, ACP2, OVCA2, CASC3, DLST, DEAF1, NLE1, TUBB4A, RPL36A, TPRN, HLA-B, HLA-A, BOD1L1, PIMREG, H2AC17, PTGES2, CNTLN, AFMID, RANBP1, MTG2, ACOT7, MZT1, RNF149, RPS6KB2, RAB11B, TMEM167B, HASPIN, UBAC1, BRCC3, SIN3B, RAB11FIP4, PIM2, ATP5F1E, RUNDC1, PTPMT1, H2BC18, DCTPP1, ATIC, LSR, RAB11FIP3, RNF220, TAF8, MRPS11, AUH, CCDC167, PIGO, ACO2, MRPS25, CHMP1A, SSNA1, RUSC1, NFKBIB, EDF1, PUSL1, C1orf122, CAND2, IER3, SIGMAR1, RNF114, JMJD4, SIVA1, TAF11, UQCRQ, LZTR1, RAB13, NAA20, COA4, KXD1, LIX1L, NT5DC3, IFI27L2, MRPL53, NOP53, ZNF92, ITGAE, SMYD5, MED21, TOR3A, IRS4, RPL37A, TRAF2, MRPS35, COX17, SH3BGRL, MRPS14, NDUFAF8, SPCS1, HOXD10, RNF187, WFS1, TICRR, SARM1, SH3BGRL3, TTC38, SLC25A12, S100A13, SQSTM1, CIAO2B, DIABLO, PODXL2, NISCH, RPUSD2, SFXN5, TSPAN14, OBI1, NRM, ZNF133, ASPSCR1, PLXND1, MAPK8IP3, RPL35, CETN2, KIF7, CDC45, RABGGTB, NAGPA, HSF1, DYNC2I2, XYLT2, RNF24, ACIN1, MGST1, HADHA, RAC3, DNAJB12, SUMF2, GFER, H4C2, FDXR, SNAPC5, TCOF1, TTC31, TOMM6, TOP1MT, ABCD4, ACOT2, PLEKHJ1, KRT10, MEAF6, TCF25, MRPS28, COA6, ADAM15, MCAT, KLHL26
Column: 41467_2023_36290_MOESM9_ESM.xlsx-Figure_S2c-Unnamed_4

Genes (643): SPART, DCAF1, HELZ, SNRPD2, KPNB1, TUT4, PRRC2A, EZR, SEC23A, MAT2B, COPB1, RPS14, PDS5A, NEO1, FBN2, WBP11, AIFM1, STAG2, RTCB, NIPBL, SNRNP70, GSTO1, ARHGDIA, MOGS, GLMN, KIF1A, HTATSF1, ZNF703, VPS29, AATF, API5, TP53BP1, COQ8A, PCDH7, HNRNPU, ZMYM4, ZC3H18, PRMT2IP, SLIT2, TRIM27, WNK1, HSPBP1, MTR, SDF4, BAG6, BAG2, LYAR, LAMC1, FADS2, DEGS1, ANXA11, ACTN4, BUB3, AMFR, YTHDF2, INTS3, SLC38A1, CORO1C, COX6B1, ARCN1, JUN, RPA2, ADD1, MTA2, CD63, YWHAQ, SMARCA5, RPL6, MAGOH, CLSTN1, TOMM40, TASOR2, SKP2, CEPT1, SLC29A1, YBX3, YWHAH, DDX39A, SEPTIN11, PLD3, SYAP1, NAA50, SLK, BUB1B, IPO11, KTN1, QKI, CALM3, NUMA1, AGL, XPO1, SYNCRIP, HDAC2, NUDC, GNPAT, MACROH2A1, CHAF1A, ZBTB33, CPE, PSMA7, MRPL41, GTF3C4, GBF1, SSB, MED1, SUPT5H, LDHB, PRMT1, EIF3B, TRA2B, METTL3, KDM1A, IK, RAB1A, COPA, RAD21, CDC5L, EDC3, RAD23B, LETM1, VPS26A, CLSPN, FDPS, PNP, CAND1, HNRNPA2B1, CCNG1, PALLD, GATAD2A, URI1, SURF4, KPNA1, SET, ETFB, CSDE1, DARS1, FEN1, LRBA, STT3B, ACTL6A, BLVRA, SYMPK, SCAF1, TP53, SRP54, SLC1A3, UBE2T, RBM14, YWHAE, TECR, DIAPH3, AAAS, SMC4, GFM2, GSPT1, SEC24C, CCNC, PRCC, PTPRS, CDC123, TMPO, SCML1, MED14, LPCAT3, NME1, RBM10, NDUFC2, HIPK1, NANS, ZNF460, UBR2, HNRNPD, TRIP12, PBK, SRRM2, TTLL12, YY1, AP3B1, PABPC4, MYH9, NCOA4, CERS2, FSCN1, HSPH1, WDR77, KIF5B, RPA1, WDR33, CDC27, ZMYM2, APP, YTHDF1, SF3A3, ZC3H14, NUP58, FREM2, AQR, TXNL1, YTHDC1, PTPN13, RRM1, PDCD4, ELAVL1, CLTC, UTP20, MCM4, KCTD12, PPP2R2A, USP1, UBXN1, RTN3, LAMA4, SNRPB, SBF1, EPB41L3, DLD, ALDH18A1, SKIC3, NARS1, POMP, HYOU1, CTNNB1, KNTC1, ETF1, LIG3, SCAMP3, SSRP1, INTS13, GSK3A, SLC19A1, TBCE, NSD2, BTAF1, ANLN, FMR1, GGA2, HNRNPF, PREPL, RPS6KA3, NAA35, PPP1CB, LRRC59, UCHL5, ARMC6, RALY, TBCD, RPS19, NDUFAF4, CCND2, KIF1B, PAIP2, SCAF8, GNB4, SMC2, SPC25, CENPF, SLC38A2, YWHAB, MORF4L1, RANGAP1, SLC1A5, KLHL15, TRAFD1, MORF4L2, ADD3, ARPC2, SLFN11, HELLS, SAMM50, PSMC2, PHF6, ALG6, CTR9, SERPINH1, SFXN1, AKAP9, APEX1, SRSF2, GNB2, NTMT1, GNB1, TMEM14C, MRPS21, MAD2L1, CALM2, CDK12, FOXRED2, EEA1, ATP5MC3, TSG101, PJA2, ALDH3A2, TRIM28, PPP6R1, GORASP2, PSME3, SLC7A1, AURKAIP1, PSME4, USP24, BRD2, COX7C, RABL6, ATP2A2, DICER1, SMG9, PSMB2, GLS, MAPRE1, GNL3L, TUBB, HMGN3, UCK2, RNPS1, MSMO1, ASCC3, ABCC4, EMC3, POLA2, NUP153, POLR2A, RBMX, NCAPD2, EXOC2, NASP, HIF1A, LATS1, MCM7, DAG1, CTTN, SEC13, EMC4, ADAMTS1, SAFB, CDK2, CDCA3, KIF3A, SUPT6H, TPX2, MCMBP, CLINT1, DTL, GLUL, IRF2BP2, H2AZ1, KMT2D, POLR3B, DCTN1, SLC39A7, EIF5B, USP7, LGALS3BP, PGRMC1, WAC, PSMD7, RPS9, MTDH, CSNK1A1, EIF4G2, CHD1, CHTOP, GTF2F1, LAPTM4A, RFC2, INF2, RFWD3, CEBPG, ME2, DNAJC2, LSM14A, CMAS, ELP1, IPO4, LARP4, UTRN, CCND1, SF1, FOXC1, THUMPD3, AP1B1, SENP6, RAD18, UBQLN1, SMCHD1, BANF1, NUP214, OSBPL8, PSMD1, LAS1L, PAK4, UBE2K, PRPF19, RANBP9, QRICH1, HNRNPAB, BAZ1A, PRKAR1A, UBL7, TFAM, NAA15, PPAT, GAPVD1, BLMH, ARIH1, DDX42, TMED5, KDM4A, RBM23, EBP, SEC61A1, SLC16A1, PM20D2, OGA, HSPA1B, MED10, SAE1, MRPL24, RERE, SRSF5, EBNA1BP2, MRPL16, JAG2, CNOT10, DPYSL2, MFN2, MKI67, EP300, WDR46, VARS1, USP5, AHSA1, CAPN1, ITM2B, ACTR2, ARL1, USP33, BCOR, NEDD1, CENPW, NUCKS1, PRC1, ESPL1, SNX2, AHCYL1, DHX16, DDX1, FDFT1, PRPF31, PAWR, EPHX1, ZNF428, ANP32B, FXR2, CNOT2, TMBIM6, BRD3, CLPTM1L, OBSL1, IQGAP2, PA2G4, AP2M1, PAFAH1B3, ASH1L, PKN2, HNRNPA0, DHCR24, VCAN, PCM1, ENO1, EIF2S1, TRIM24, AP3D1, HSPA4, SRSF3, SNRPD3, XPO7, NSD1, PSMC4, ACTN1, LBR, YBX1, PPP1CC, PHB1, PSMC3, LAMB1, PSMD2, PTPA, PRKACA, AFF4, WBP2, NRDC, GART, GNAI3, KIF4A, LARP7, AARS1, STAU1, ECE1, BCAT1, TM9SF3, EIF5, MYC, ALDH1B1, THRAP3, HACD3, ACTR3, ARID1A, ERP44, RBBP7, TSC22D3, HNRNPC, AP1G1, INCENP, U2AF2, YME1L1, ACTR1A, SCD, NNT, PTGES3, SLC6A15, RER1, DHPS, SLC12A2, NDUFA8, CDK5RAP2, LAPTM4B, RNH1, LMNB1, CDC25A, OGT, RBM34, GOLM1, GIPC1, TTC1, GIGYF2, TLN1, GPC4, HNRNPH3, NHLRC2, PARP1, AMOTL1, SAR1A, TMEM123, UBE2A, HUWE1, SETX, CDK4, PSMA5, CNOT3, STAT3, MARCHF7, TIAL1, PLXNB2, STK26, BASP1, UBE2E1, AFG3L2, ADK, RRAGA, REEP4, PPP4C, EFTUD2, ECT2, CHD8, ZYG11B, VAPA, VDAC3, CBX6, WLS, PPP6R3, RFC4, ANP32E, SMARCA1, SCAF4, UBTF, BRD4, CUL3, JUP, BRIP1, NUDT5, DDX3X, LMNA, NCOR2, GMNN, ODC1, ADNP, WAPL, KIF14, MARCKS, PABPC1, DPYSL3, ENAH, KIF11, OGDH, KDM5C, RAB7A, EPB41L2, ZNF711, CSK, DNM2, TJP1, SCRIB, HECTD1, SCAF11, CDK1, EPN1, DAD1, STARD7, ACSL4, FHL1, CHD4, WDR26, PPP2CA, PEG10, SNRPA, HMGB2, MDK, TRA2A, VCP, FN1, MCM3AP, UBE2M, COASY, DDX17, PRPF38B, RNASEH2B, USO1, WDR12, DAZAP1, TJP2, H3-3B, CNN3, HDGF, CNDP2, PSMD14, NONO, PES1, NUP93, DPYSL5, SRP14, KPNA3, TFG, IBTK
Column: 41467_2023_36290_MOESM9_ESM.xlsx-Figure_S2c-Unnamed_8; 41467_2023_36290_MOESM5_ESM.xlsx-RocA03-IRGs-gene_name
Caption: the RPFs were downregulated for a large group of genes (Fig. 1d, Supplementary Data **2**)  Supplementary Data 2

Genes (1315): CASP8, ATP6V1C1, PPP4R2, ERO1A, MCMBP, STK26, LARP7, TPBG, APOBEC3C, ZDHHC13, DSC2, DAG1, RCOR1, PSPH, JUP, LARP4B, PDLIM5, ODC1, MAD2L1, FYN, AGPAT1, SLC37A4, RAD23B, SSRP1, IBTK, CMAS, PPP6R1, DHCR7, PTPRF, AKT3, HACL1, RAB2A, CDS2, NUF2, PRPF38B, ELOVL4, SESN3, AZIN1, IRF2BP1, SLC9A1, TMEM165, RAB5A, DUS2, ELAVL1, GTF2A1, YTHDF2, GNB1, FDFT1, RTCB, LARP4, RER1, GLMN, DDX1, RBBP6, LAPTM4A, SLC35B2, PDCD5, QRICH1, MAN2A1, BCLAF1, UBE4A, PPAT, NFYB, MYO10, TBK1, WDR12, UAP1, NRDC, PSMC2, SLC19A1, PIK3R4, API5, SLC30A5, RNF128, DCK, TRAM1, CMSS1, HACD3, POU3F2, NAA15, STAU1, SLC31A1, PEG10, EIF4ENIF1, CDK17, CASK, JUN, DPYSL2, ITPR2, OCIAD2, MRPL16, PCM1, CENPN, NSD3, VMP1, PAWR, CTNNAL1, UBE3A, FBXO11, PTGES3, ITSN1, ATP13A2, AGO2, SKIC3, MNX1, SNAP23, CMBL, ANKRD50, CERS2, LMTK2, ARID1A, AGO1, TSC22D2, CNOT10, UBE2G1, UGDH, EPHA7, HUWE1, CLGN, TRIP12, CUL5, IQGAP2, CCNI, RELCH, RAB7A, PPP3CA, CRY1, PEAK1, CD2AP, MGME1, MAPK14, ARHGAP5, QKI, AP1G1, GALNT11, LAMB2, RAB31, ATG13, UBE2D3, MAGOH, DNAJB11, USO1, OCLN, ECD, CLPX, LSM14B, WAPL, TBL1XR1, EXT1, ATP6V1H, FAT3, AGL, CNTN1, PTPN11, ZNF518B, TMEM115, RAP1GDS1, BRD3, AFG3L2, CLSPN, EXO1, GPC4, NUCB2, USP54, ZNF444, ROBO1, PNP, KLF5, SCAF4, GGPS1, WBP4, TAX1BP1, PPP2R5E, KLF3, ABCC4, DYM, AREL1, ZSWIM8, STEAP2, EBP, SCAMP3, PRKAR1A, YWHAZ, ARHGAP35, KPNA4, H2AZ1, UTP3, DOCK11, NLN, KPNB1, PIK3R1, UBXN4, USP33, BCOR, RNH1, TBC1D22A, SLCO4A1, MYO1D, SSB, FRYL, MED10, WASL, SF3B3, KDM5C, WDR33, IFT81, UBE2R2, PCDH7, PRMT2IP, DSTN, KIF21A, PAFAH1B1, PLAC1, CDK6, CYCS, MON2, LYAR, STAG2, AP1B1, RDX, HNRNPD, NSMCE2, RNASET2, EPN1, CNOT4, SEC14L1, SLC39A6, DICER1, LPGAT1, DDX6, DCUN1D5, GATA4, HNRNPC, RBBP5, GLS, RAB18, YTHDF3, MPC2, EMC3, ETV5, EDC3, PRIM2, NID2, PPP1CB, GTF2E2, HNRNPA2B1, HNRNPUL2, SLC20A1, HELZ, MCM3AP, GFM2, MAPK1, EML4, LRRC59, MMS22L, RFC2, ADCK2, EIF5AL1, KCTD12, SEC23B, SEC24C, MGAT2, EXOC2, KIF14, KTN1, BAG6, PPM1L, KIF1A, BTG1, LXN, GNG12, CLIC4, GINS1, STXBP5, TENT2, MAP3K2, ITM2B, TOX3, STAM, ANP32E, WAC, MAPK9, AKR1A1, HDIP1, HEXB, UGP2, CDK12, ZNF217, SMG7, CDIPT, VPS4B, EPHB4, RTL6, MKI67, HTATSF1, RAB11FIP2, SEMA6A, FASTKD5, BRIP1, DOCK4, AATF, ZMYM2, PLSCR1, EPHA2, SURF4, SGCE, ZDHHC9, CYSTM1, CEP78, SEC63, TM9SF3, SMCHD1, STRBP, HMGB1, ERBIN, E2F3, CELSR2, PIP5K1A, SORT1, KHSRP, VDAC2, SGPL1, FEM1B, GBF1, SEPHS1, CDC42EP1, SULT1A1, ATP13A3, PAIP2, ZNF503, NF1, BTAF1, ASF1A, NUCKS1, ALDH3A2, SV2A, USP47, TJP2, LDB1, CEP55, OSBPL8, FMNL2, CEPT1, MLLT11, MIDN, INPP5F, MACROH2A1, KIF5C, LRBA, TLN1, TFIP11, GBA1, AMFR, ATP11B, ABI1, RNF2, MAP4K5, CARMIL1, POLA2, MSL2, TSG101, TOP2B, EEF1A2, PPM1B, USP16, PTBP3, KIF1C, TGFBR3, DCAF1, ERP44, SLC6A15, DOLK, NFE2L1, TOB2, UBE2J1, ZNF711, MTX2, SERPINB1, FOXRED2, DPAGT1, UBE2D1, ELAVL2, HSPH1, TUBB, FBXW11, EDIL3, WASF2, SGO2, SLC20A2, SACM1L, ADD2, COX6B1, GPAM, ABCE1, KBTBD6, NSDHL, AHCTF1, SLC4A2, HCFC1, CLTC, PIP4K2A, GIT1, COPS7A, MAPKAP1, YWHAH, APPL1, AKT1, PPP2R2A, SLC30A1, PFDN6, STAT3, ANK2, C5orf24, MBNL1, RASA1, FURIN, CDCA2, ABCA3, C11orf58, PAIP1, ADAM10, SEMA3C, SAR1A, PTPRS, SCIN, EVI5, UBE4B, TIA1, SNRPD1, METTL5, TOR1AIP2, DPP9, ZNF706, NCOA1, DARS2, PSME4, DHCR24, TMEM164, TNPO3, ARF4, TNRC6B, DCLRE1A, PTPN14, UBQLN2, CUL1, RMND5A, YTHDC1, FASTKD1, SBNO1, KCTD3, ZNF607, PDCD4, FHL1, TLE4, CUL3, SUZ12, TIMM23, THUMPD3, SOX4, RAB21, SLC35F2, CENPF, AP5M1, CCT4, TBP, TJP1, CDC123, PRKRA, KDM1B, ATP11C, INTS3, NFYC, RTN3, MTIF2, IVNS1ABP, BCKDK, RARS1, NIPAL3, LUZP1, SCAF11, DYRK1A, CNOT3, ERAP2, SMYD3, SLC2A1, ACTR3, DYRK2, GRB2, AP3M2, ATP8A1, SAMD4B, METTL13, ATG9A, SPON1, SMAD4, DOP1A, TXNDC16, RPAP1, ADIPOR1, HOOK3, FBLN5, PKN2, COLEC12, HSPA4, CTNNB1, EPB41L5, XRCC3, REEP3, NAF1, KIAA1586, ACSL1, HDAC2, STAT1, MET, RAB1A, NFE2L2, XPO1, SLC38A9, PAK2, ARFIP1, UNC5B, ANKRD46, PAM, DNAJB6, OXSR1, ASH1L, EIF5B, ZBTB44, F2R, FZD7, SULF2, ZMIZ1, PRKACB, PRRC2C, SMC6, HNRNPA1, ALG6, TGS1, LRRC8A, MAPRE2, TMTC1, PSMA1, PPP4R3A, NOAZFP, CLASP1, CTNND1, ITPR1, ENO1, ME2, SPART, CITED2, FAM168B, CEP350, SGO1, VASP, ATP6V1D, PHLDA3, HEBP2, MAF1, WNK1, PTPRG, ATP2A2, P4HA1, VPS53, AP2M1, CCNG1, PDZD8, TFG, SP4, SMAD2, METTL3, ELMOD2, MIB1, PKMYT1, PABPC4, SINHCAF, TTC27, SPG21, NT5DC2, MARK2, TMLHE, RAPH1, TFCP2, SGTB, ANO6, TLE1, EIF4G2, PCBP2, MMUT, MMADHC, MBNL3, MEF2C, PROSER1, PIK3CB, PSMA7, FRAS1, YEATS4, DCAF10, NUP214, EHBP1, LOX, SMARCA5, RHOT1, KLHDC2, TUBGCP2, SLC5A6, SPC25, NFKB1, NEO1, SCD5, PARD3, MIMS1, KIF11, SH3BP4, GPAT3, XPR1, ATP7B, SKA1, CCP110, USP24, RAPGEF2, CDK13, MEGF8, ENAH, CYB5R4, NUP153, RAI1, PSMD7, SCD, SLIT2, SYNCRIP, CAPN7, ZMYM4, TFAM, DLD, BAK1, SLC12A2, CDV3, NEDD1, AP3B1, PALLD, RANBP9, MED14, FOXC1, SCYL2, GNB4, FZD8, MARK3, HK2, WDFY3, TPM3, SRGAP2, BUD31, ATP6V0A2, TRMT1L, PSMD1, IGF1R, CDK2, TP53, PRDM4, NRIP1, IDH1, OGDH, PBX1, PLPP1, TXN, SUPT20H, ATP1B1, ABCB1, DARS1, IRF2BP2, POLG, SETX, LPP, CNOT1, YWHAB, CPSF2, RPA1, MCM8, SET, KATNA1, ZBTB33, ZHX1, RPTOR, EXTL3, UBE2T, CSDE1, SIRAL1, DDX39A, TC2N, SMC2, DAZAP1, YME1L1, MAT2B, SMOC1, MOAP1, SQLE, PIGN, ALCAM, MYC, BAZ1A, PA2G4, KRAS, ZNF776, PPID, MYO9A, ZFAND6, TASOR, ELF1, NEK1, GTF2I, SLC29A1, DYRK3, TAF2, CERS6, TRMT6, RALA, RBM18, CDC42BPA, FBN2, ACTN1, EMC4, H1-0, TUT4, IPO8, CDC6, CEP57, SLC52A2, FERMT2, DR1, MTDH, ANK3, SLC16A1, NEK7, TIAM1, COPB1, CRKL, DSN1, EIF4EBP2, SEC24D, RALY, PTPN1, KDM4B, ABLIM1, KLHL7, KDM3A, MYO1E, RANGRF, ILRUN, SLC38A2, FARP2, CEP135, PPP2R5A, SWAP70, AIFM1, GNAI3, RPS6KA3, EP300, GABPA, UEVLD, REPS1, RSU1, CAMK2D, TRIM13, ARFGEF1, RHOB, LAMC1, TECR, NFIB, NIPA2, DDHD2, DHX32, KLHL15, SPATS2L, LGR4, OCIAD1, ZNF106, DIAPH2, YIPF2, ARCN1, CKAP5, FADS2, ZER1, DNAJC10, ZNF664, STT3B, ECT2, ADGRL2, FZR1, KMT5B, FIP1L1, SPTLC2, ECE1, HAUS6, KIF5B, SPIN1, DRAM2, GOLGA4, RAI14, SLC7A1, NAA50, NCAPG, DENND5B, MYO1B, HNRNPH2, SLC1A3, PLK4, PLPP3, TOB1, ENPP4, FAT1, PHB1, ARL14EP, ATP1A1, TMEM205, CSK, ROCK2, SLK, CTPS2, HMGCR, CHD4, RECQL, CISD2, PARP1, WNT5A, ADGRG6, TOPBP1, ACADM, MACROH2A2, DMXL2, RAB5C, LZIC, PPP1CC, PTGFRN, ANP32A, ZNF850, BRCA2, JAK1, SOAT1, NCKAP1, NETO2, MEF2A, PALS1, MPZL1, CHD7, USP1, ZNF507, KPNA1, FOXF2, LEF1, ENTREP3, EIF2AK2, AGBL5, SF3A3, HERPUD2, SOS1, SLC16A10, STAMBPL1, CSNK1A1, ZFYVE9, BTG3, NONO, ANXA11, SPATS2, DCLK1, LGR5, CNOT11, HNRNPH3, GAA, CREB3L2, REST, SLC41A2, BMPR2, DENND4A, OSBPL6, SNX9, SELENOI, SLC44A1, FLT1, TP53BP1, TMEM185B, JPT1, SNX2, PNMA2, TLE3, RNF103, RALGAPA1, NDUFC2, CSE1L, ZCCHC12, CUL2, RBBP8, MRE11, USP7, TAF7, CHAMP1, VDAC3, KIF4A, ZNF146, PICALM, NT5C2, AHSA1, UBR2, FREM2, MEPCE, TBC1D5, ATG4C, CDC27, PSENEN, MTMR6, PELO, SIPA1L2, CDC5L, FMR1, PLCH1, RNASEH2B, NNT, ZNF770, HECTD1, NBEA, RAD50, MANSC1, PRKACA, TMEM33, SLC5A3, ZBTB10, NHLRC2, CBR4, PLGRKT, G3BP2, NFAT5, AP5B1, CTSL, LRRC8C, FARP1, PABPC1, STK39, TAF9, GNE, MFSD11, CREBBP, PIK3C2A, POLR3C, ZBTB5, COL4A2, SEPTIN11, YTHDF1, ORC1, ZNF703, HUNK, USP9X, PRPSAP2, ATP2C1, SPDL1, PHF8, RBM14, EIF2B3, SLC27A2, PHKA1, GSS, COX7C, RHOBTB3, ADD3, RALGPS2, CEP104, RB1CC1, WLS, PALD1, KCMF1, ARMH3, CNOT7, OSBPL11, CTCF, KNTC1, AGFG1, TRA2B, IGSF3, ACBD6, F2RL1, POLR3B, SECISBP2L, PHF6, TBC1D4, ARPC2, IPO7, GNAI1, EEA1, LACTB2, MLF2, BLTP3B, ETF1, CNIH4, NDUFA12, NUP58, MGAT5, RBIS, ZNF639, GPX8, ROR2, BBX, KIF1B, CORO1C, ANKRD28, ZC3H14, BTF3, MAP2K1, IPO11, ANO5, RRM1, TMPO, RRAGA, GNB2, NOTCH2, RBBP7, UPF1, DNAJC13, SMAP2, AHCYL1, IGFBP5, LRFN1, UCHL3, DOCK9, VCAN, RNGTT, PTPN9, YIPF5, OGA, SLC30A9, TPGS2, SLC33A1, LEPR, SF3B6, KLHL8, LDHB, SATB1, UBR5, RANGAP1, SEMA3D, HNRNPAB, TMED5, WBP11, YBX1, PSMA4, PSMD14, TRA2A, LAMA4, ITCH, TET1, PHF14, LMO4, LBR, MIS18BP1, CEP290, ADK, ITGAV, GIPC1, CDC73, CRIM1, MORF4L2, DAB2, AKIRIN2, FUCA2, ACSL4, TES, ITGA6, EYA4, ATP2B1, SLC38A1, ERMP1, VCP, ZNF462, PACSIN2, LSM14A, RESF1, SLC1A5, NELL2, MAGED2, LTBP1, CHD1, REEP4, SDC1, EPB41, ARID4B, CFAP20, CLASP2, GMNN, AP3D1, MORC2, ADNP, HM13, PSME3, UBE2I, SNX19, ASCC3, PPP6R3, CCDC8, EPHX1, MORC4, DTL, CHD8, ZNF609, EFNB2, ELOC, CTR9, TCF12, ETFDH, APEX1, TRAPPC8, CEP170, IL6ST, PLD3, SDC2, ALDH18A1, ZNF800, PTPRK, THNSL1, ABL2, PSIP1, ATAD5, SDK2, PAK1IP1, EIF2S2, TIMP3, SCAMP2, RAB6A, CAB39, FRMPD4, CFAP97, ERI1, RAI2, CNN3, TDG, CBL, TRIM24, CAND1, NUDT5, PTPN13, HYAL2, GSPT1, PITPNA, SRP54, ANTXR1, EIF2S1, MAP4K4, FAABTP, COL2A1, PJA2, STK17B, SSX2IP, BUB3, MTR, ACSL3, TAOK1, PRPS1, CSNK2A1, WDR26, PLS1, EGLN1, DNAJA1, TPX2, NOTCH3, MTA2, CCDC91, ROR1, VAPA, DDX59, AKAP9, VPS26A, TUBGCP4, GAPVD1, GCLC, EIF5, PBK, MRPL42, BUB1B, EIF2S3, KLHL23, STYXL1, HSPA1B, UGT8, SATB2, CDK1, PARG, SCAF8, CCDC88A, NKRF, RPL12, CLCN5, TCF3, ABHD2, TMBIM6, SLMAP, FAR2, SHISA5, CFL2, TMEM123, PDS5A, PNMA1, SNX3, CWC27, SEC23A, SLC30A7, UBE2K, GSTCD, NRCAM, GJA1, UTRN, PSMB2, MFF, AFF4, CLINT1, WASF1, SMC4, EXOC6B, HIF1A, GTF2A2, ELP1, ATG5, STXBP1, ROCK1, TMTC3, MED23, GPD2, STRAP, SLC39A1, NOP10, ELOVL6, MLLT3, RASAL2, PPP1R10, UFD1, NECTIN2, CLSTN3, TMEM248, ATP1B3, NIPBL, B4GALT5, FBXO7, TIAL1, YBX3, DNAJC2, IFT25, UBXN2A, COL14A1, NUP62, EXT2, CFDP1, UBE2D2, STAU2, ACOT13, LIFR, SLFN11, YWHAE, TBX3, PAFAH1B3, EMC8, GALNT1, MPP7, LIN54, PPP2CA, DPYSL5, COPA, TNIK, RBM39, PDCD10, TOX4, TTLL4, CYRIB, WDR44, RAB10, DRG1, TRIB1, ANAPC1, DMAC1, TMEM168, VPS26B, ABHD17B, NMD3, PRKAR2A, SMAD5, CDC25A, AFF2, TMEM50A, ATG2B, SAP30, EGFR, GLT8D1, PDS5B, FAM199X, ARHGAP11A, INTS13, ANP32B, TMOD3, TRIP11, CSTF1, SLAIN2, UBQLN1, DENR, MTFR1L, DNM2, HNRNPF, NFYA, ALKBH5, RLIM, NRP1, TAB2, BANF1, ATF6, UBL5, CCND2, PIBF1, CAMSAP2, CDC25C, KLHL9, ZYG11B
Column: 41467_2023_36290_MOESM9_ESM.xlsx-Figure_S2c-Unnamed_12

Paper: PMC9891901 (part 1 of 2)
